Paper: PMC13536050
Source: Rummagene, which extracts columns of genes from supplementary tables. Genes are given as human symbols even where the study used another organism, and not in the table's order.

Column: egastro-4-3-s001.pdf-0-Symbol
Genes (23): DNAH10, CYP19A1, SPTA1, SLC9A3, CERS1, MT-CO3, KLK13, A2ML1, SYT16, INSYN1, MUCL3, BMP7, SLC28A2, CDH20, KLHL30, PDE6G, CD7, MT-ND6, CPM, MT-CO1, TREML2, MYCN, HOXB9

Column: egastro-4-3-s001.pdf-1-Symbol
Genes (25): TFF3, KLK7, ASB16, IGF2, SFTA2, CCNB3, MEP1A, CD207, KRT6A, TBX1, ASPNAT, MT-CYB, INHA, RNF39, DPP3, GLIPR2, MT-CO2, OR2I1, KRT13, CHI3L1, TENM3, ERC2, S100A9, RHBDL2, HOXC4

Column: egastro-4-3-s001.pdf-2-Symbol
Genes (20): DSG3, COL2A1, FBXL22, GALNT14, ERVMER34-1, SERPINB3, GPR27, PTHLH, SLC26A3, HHLA2, RAB9B, LPAR3, B3GNT8, PRAMEF10, PADI3, MT-ND5, ATP2C2, CFAP92, SYT3, MUC2

Column: egastro-4-3-s001.pdf-3-Symbol
Genes (23): MUC5AC, NUP107, GAGE12F, CEACAM5, GALNT9, CSTA, KCNB1, FGFBP1, GDF10, GABRA2, ZNF695, ADGRE3, ALX3, AKR1B1, KCTD16, GAGE12G, P2RY10, SIX2, PCDHB16, ONECUT3, KRT5, PNMA3, CACNA1I

Column: egastro-4-3-s001.pdf-8-Hugo_Symbol
Genes (15): FOLR3, LAMC3, ORAI1, ASPM, LILRA1, SLC25A5, SULT1C2, ASCC3, PRAMEF13, ITIH5, CELSR2, TOP6BL, SGK3, SUGT1, LILRA2

Column: egastro-4-3-s001.pdf-10-Unnamed_0
Genes (19): CDH20, INHA, KRT6A, TENM3, SMIM32, HOXC4, TBX1, KLHL30, CD207, GLIPR2, DPP3, CHI3L1, OR2I1, MYCN, HOXB9, CCNB3, MEP1A, ASPNAT, KRT13

Column: egastro-4-3-s001.pdf-10-Unnamed_1
Genes (20): MT-CO2, DPP3, KLHL30, CD207, CDH20, KRT6A, OR2I1, MT-CYB, HOXC4, HOXB9, MEP1A, INHA, KRT13, CCNB3, ASPNAT, MYCN, GLIPR2, TBX1, CHI3L1, TENM3

Column: egastro-4-3-s001.pdf-11-Unnamed_0; egastro-4-3-s001.pdf-11-Unnamed_1
Genes (5): KLK7, TFF3, RHBDL2, ERC2, SFTA2

Column: egastro-4-3-s001.pdf-17-Ensembl_ID; egastro-4-3-s001.pdf-17-Symbol
Genes (19): C8B, ASS1, CNTNAP1, ADM, JAK3, TNNT1, MAOA, LTBP1, MAT1A, DMAC2L, FABP4, DSG2, CRYM, ADIRF, GCH1, ENPP2, SELENOP, GTPBP1, ELMO1

Column: egastro-4-3-s001.pdf-18-Ensembl_ID; egastro-4-3-s001.pdf-18-Symbol
Genes (7): EFTUD2, DCAF7, PFN2, RFC2, CNTNAP1, PAFAH1B3, ACTA2

Column: egastro-4-3-s001.pdf-19-Ensembl_ID; egastro-4-3-s001.pdf-19-Symbol
Genes (29): TAGLN, THRA, ARL4A, PLOD2, ADARB1, CLEC10A, ITPKB, FCN1, ELMO1, ADIRF, CCL21, RORA, PTH1R, CD24, MYL9, ADH1A, MMD, CCNE1, DTYMK, EPAS1, GPT, P3H4, SDS, VWF, HK2, NKX3-1, BLK, RAB11B, RXRA

Column: egastro-4-3-s001.pdf-20-Ensembl_ID
Genes (27): CD247, TK2, CD1C, LST1, PDZK1IP1, XK, CHKA, COX7A1, C7, GUCY1B1, DSG2, C3, CD9, KLF4, FBLN2, HOXA4, LRP1, DELE1, CD79B, CPD, UGT8, MERTK, THBS1, IFIT1, CLDN5, IL1R1, MEST

Column: egastro-4-3-s001.pdf-20-Symbol
Genes (28): CD9, BORCS8-MEF2B, FBLN2, CD1C, DELE1, TK2, KLF4, UGT8, MEST, CD79B, CPD, HOXA4, IL1R1, IFIT1, GUCY1B1, PDZK1IP1, COX7A1, CD247, C3, LST1, C7, DSG2, CHKA, MERTK, CLDN5, XK, THBS1, LRP1

Column: egastro-4-3-s001.pdf-21-Ensembl_ID; egastro-4-3-s001.pdf-21-Symbol
Genes (27): UCK2, TCEA2, MMP1, FRZB, COL6A1, PLOD2, BCL6, ELN, FYB1, ITIH1, CALD1, KLHDC3, SLC12A4, SOD3, MAT1A, ETS1, CNR2, KRT13, TMEFF1, NFIX, HCAR3, RPS6KA2, NTSR1, MKI67, SCN4A, EPHA4, SGCA

Column: egastro-4-3-s001.pdf-22-Ensembl_ID; egastro-4-3-s001.pdf-22-Symbol
Genes (29): ASS1, RIMS3, NFIX, SHMT1, C7, EPHA4, FBLN2, DTYMK, SCN4A, ADH1A, GPT, CAPG, PHLDA2, ADARB1, PLCB3, RRM2, C3, MAP7, EFTUD2, C8B, MAPK7, AKAP6, TK2, DSG2, PFN2, ITIH1, CNR2, ITGB7, RORA

Column: egastro-4-3-s001.pdf-23-Ensembl_ID; egastro-4-3-s001.pdf-23-Symbol
Genes (29): CD79B, PFKFB3, RAB11B, UCHL1, MMD, MAT1A, PAFAH1B3, CNTNAP1, RPS6KA2, CD6, CD24, HK2, AZGP1, GATA2, CCL5, ETS1, EMP1, MARCKS, KLK6, ELN, ACTA2, CD247, EPAS1, CCL20, WASHC5, SELL, DRP2, FABP4, MFAP2

Column: egastro-4-3-s001.pdf-24-Ensembl_ID; egastro-4-3-s001.pdf-24-Symbol
Genes (27): GSTM5, ZBTB48, RXRA, PMEL, ANPEP, CD27, PRAME, KLK6, DNM1, TCN2, TNNT1, HTR3A, ADM, CLDN5, FOXO4, COX7A1, BLK, KCNH2, ITPKB, TAGLN, CCL20, CD1C, CXCL12, KDM5D, ITGA5, BLM, AKR1C3

Column: egastro-4-3-s001.pdf-25-Ensembl_ID; egastro-4-3-s001.pdf-25-Symbol
Genes (6): CALD1, NEB, CD1C, LRP1, P3H4, UCK2

Column: egastro-4-3-s001.pdf-26-Gene
Genes (16): CCL8, CXCL11, LAMP3, CCL21, CCL18, SELL, CXCR5, CXCL10, CCL3, CCR7, CCL4, CCL2, CXCL13, CCL5, CXCL9, CCL19
